Gene lists read by software from the paper's tables and supplementary files (Rummagene). Names were converted to human gene symbols, whatever the organism studied; row order is not kept.

Genes (424): CNTNAP2, GMNC, TGM2, IL2RA, RPS3, MAOB, AJUBA, RSPH1, TUBGCP2, EDN3, LIMK1, STAC3, CARS2, PSAT1, KCNQ3, NKX3-2, F2RL1, RPLP0, NAGLU, SACS, TGFBR1, SEMA6A, TSSK1B, HPN, ANXA2, HTR1B, POU4F2, CALM2, RIMS1, DPYSL5, DVL1, DSPP, SLAMF7, RAB17, NUP210L, RAC1, FGD5, UBA52, SRCAP, BMP5, ANGPTL4, SRSF12, SYTL1, ABCA2, MRPS7, NSF, CD36, CDK8, EXTL2, SULT1A2, EEF1A1, CDCA8, CCND3, GRID2, CD1D, TBC1D16, RILP, HDAC5, CIAO1, SPATA7, PIK3R2, LRRK2, RRAGC, ADAT1, HNRNPR, CYP2B6, VAX1, CLU, RCL1, FGF9, NIPA1, NET1, FCER1G, OR1J4, NKX6-2, MYH11, LAMP5, KPTN, NUSAP1, PSMD8, NDEL1, SFTPD, CD209, ROR1, TUBA4A, SPTBN2, AKAP13, NRXN1, OR2A7, TOMM7, PPP1R1C, HMGB1, PIM3, PIK3CD, CLNS1A, MED24, PSMB6, PHF20, NEDD4, AHSG, CLVS1, H3C8, SNCA, CAMK2D, NOTCH4, DNPH1, HPSE2, SPTAN1, SIAH2, HTR3B, ANG, OR5M9, DNM2, PTGER3, SH3BP5, PTK2B, NME4, LRRC59, STIL, HCN1, CD55, MUC1, LGALS1, CEMIP, CHMP4C, RPS4X, EGLN1, SPEM1, KLRC1, MTHFD1, NRG3, NUPR1, PLA2G4A, BRCA1, CD276, NFYA, ADAMTSL4, IGFBP5, GJC1, SKAP2, AXIN2, AXIN1, DHX35, TRHDE, F13A1, PER1, SPO11, ITGB1, RRP8, SLITRK6, ARIH1, NFKBID, GABPB2, ARF6, NR1H2, CORO1A, TNFRSF11A, PHKG2, CPAMD8, ADCYAP1, EVI5L, TMSB15B, SIGLEC1, TCF15, KDR, USP10, CALCB, CDA, GRIN3B, SPHK1, RO60, SCN3B, NUP58, TLE6, ST3GAL5, ANOS1, MBNL1, RHBDD3, SERPINB3, IL13, KANK1, DDIT3, NDUFAF2, RAPGEF2, ATG7, ERBB4, ST3GAL6, S100A9, NT5M, SHMT1, GAS6, MAPKAPK2, IQGAP3, UBR1, NEUROD1, RHOA, GFRA2, SLC24A3, SYNGAP1, BIN3, KDM5A, PIK3C2A, GPR37L1, PSMD7, MAST4, PCSK9, RBFOX1, FFAR3, PIAS2, FSTL1, MMGT1, NRAP, SETD3, PHF21B, SLC17A8, SIVA1, ACKR3, TIA1, WNK4, MICB, HDAC2, SYT16, ITPK1, COX7A2L, KRT16, KDM3A, GALR2, BIRC7, FZD3, POLA2, FBH1, ARIH2, ATRAID, CPS1, NFXL1, IPO4, KDM6B, CDK5R1, MGST2, PRKCZ, TNFRSF10B, SLC25A19, ID2, FXYD1, CNGA3, STK26, TCIM, USP49, CCR7, GUCA1A, SARS2, SERPINB4, HLA-DRB4, PLPP1, NUP98, HRAS, CST11, ATP6V1A, THEM5, OR14K1, CCR2, SIX4, PSME4, TDP2, AFAP1L1, TYMS, CSNK2A2, ATP6V0E2, CCL25, PROK1, SLC7A11, RIPK1, PIGW, LIN28A, SLC9A1, CDK1, SEMA3B, ZNF703, GPATCH2, PLA2G1B, TRIM63, BOK, SMAD4, ALX4, EGR1, ADAMTS12, JAKMIP1, GHRH, PIK3R4, SOX9, CARTPT, VMP1, PILRB, ABCC8, BATF3, IFNK, GPER1, SERPINA1, ESX1, COG1, ACSS1, ARK2C, RAC2, TMEM67, GALNT11, MESP1, ATG14, FAF1, EPB41, MICALL2, NYAP2, CIMAP1A, TLR4, EIF2AK3, PFN3, PIP5K1A, DYNC1I1, KCNMA1, YY1, CGN, ZSCAN5A, COLQ, SLC6A4, SPON2, STEAP2, OR2Y1, H2BC11, CGA, CFAP46, IFT27, PACS1, ENDOV, SIN3A, FYN, OR10G2, ERBB2, STARD5, KIAA0753, NAPA, GRB7, LIPA, ADORA1, DNASE1L3, CYP7B1, GRIN1, INTU, DUSP3, PTPRD, CORO2B, LTBP4, NUP93, PLAAT4, CHD1, SFRP2, KRTAP1-1, DSTYK, SMAD3, ANP32B, HLA-DQB2, TRIM71, EHD3, MSRB1, TLK2, PPA1, NRP2, NTPCR, SREBF2, DPF3, DENND2B, SLC25A29, SRP68, RXRA, ZBTB14, DDX19A, AKAP6, RPTOR, SLC24A5, ATG5, ATP6V1F, PTK7, ELOC, GSTT1, S1PR2, ZNF268, SPATA22, MSH6, DLGAP1, S100A8, SLC37A1, HGS, VPS41, NCK2, SPATC1L, CLEC7A, PLSCR1, NPTN, PRKCI, MNAT1, H2AC13, INPP5E, ACP2, GPD1L, WASF1, HDAC9, PAWR, CD40LG, MAP1B, PPP4R4, DR1, TXN, SKIC8, MOGS, PPP2R5C, ESRP2, EOMES, PTPRO, SEMA3G, RBBP8, ATP5PD, POFUT2, MIF, ATP6V0A2, EAF2, CTNNA3
Column: pone.0200003.s006.txt--Unnamed_392

Genes (423): UNC93B1, PTPRC, ITGA2B, PAX2, OR2B2, WT1, LRP5, ADRA2C, VIL1, RPL41, AIM2, FOXB1, LEPR, ZAP70, SYT15, ARHGEF1, HCAR3, F2R, PPARD, RCC2, FLT4, TIMP3, EDNRA, NSUN4, PNP, AHCTF1, SP3, NCF4, SLC39A2, TNNI3K, PTCH1, ABCD3, SNX5, DYNC2I2, SET, REN, PRM3, RBBP8, CD40, CYSLTR2, HOOK3, NFAM1, SHROOM2, ZNF750, SOCS6, BMP10, FARP2, IL7, CTSB, CNKSR2, ADCY3, TSSK2, GFRA3, OR5D16, DCAF8, RGS8, PRKN, RACK1, PDGFB, ATF4, H2BC11, ADIPOQ, CDC42EP5, FMR1, ZHX2, GRIA1, ELF4, COP1, PDPK1, TPR, RPL22, PSMB2, SMAD2, PKD1L2, STARD9, ATP13A5, SLC25A32, COL1A2, LTBR, ELANE, KCNC3, TIPIN, PYCR1, SYNCRIP, NR1H4, H3-4, NKX2-1, RASGRP2, RB1, ASXL1, CALCRL, ARFGEF1, MCL1, C5AR1, EP300, FCGR3B, AIMP2, PIF1, INTS13, SRD5A2, IL33, CACNG5, HMGA2, STK3, RHOD, RXRA, TMBIM6, VPS9D1, RASGRF1, OTOF, RAD51D, PPM1F, DRAM2, FGD3, MAP4K4, EEF2K, HACD3, DIAPH1, RPL15, KCNK4, RAD21L1, ACER2, PIK3CB, LARP6, CD74, PPP2R5B, CUL2, NKX3-2, FGF8, TRPC6, EVX1, CIMAP3, CDC42, SRI, APOC1, SMAD3, NONO, CELA3B, COLEC12, WLS, APOBEC3A, GXYLT2, HSP90B1, NME2, NECAP2, RPS3A, PTPRR, EFNA3, MSH2, RAB38, PAIP1, UBA3, GFRA4, ARPC2, CTSS, COX7A2L, ATP2B1, SNX17, OSBPL7, ACTN3, HLA-DRB4, HNRNPK, ZFYVE9, PSMB9, GLI3, MYO5B, SALL1, SFRP2, GPHN, OR2W3, GADD45B, BMP6, SLC1A6, RPF2, CCR3, GPC5, NOX3, POU6F1, DCTN1, CHST4, IRAK4, RP9, ENTPD4, NBN, RIGI, BATF, PDE6D, SLITRK5, HSPA1B, ELAVL1, OR10H2, PTPN1, CXCR5, NLRP2B, ACER1, CYP2E1, NEIL2, UBE2M, ZNRF2, MSTN, SRP72, INPP5K, SEPHS1, TXLNA, EDNRB, FZD7, MRPL2, H4C15, ATG5, AP1S3, EXOC4, TAF7, PPP2R1A, TIMMDC1, STK25, NEUROG3, BCL6, TNR, ABLIM1, FGFR4, DAXX, PROX1, RNF169, CARS1, FGF22, PPP1R12B, PRKG1, ZNF703, GTF2H2, MTBP, CDK5RAP2, MAPK11, DSP, DCX, ZFP90, KLLN, CCL28, TMC2, STXBP1, APLP1, VEGFA, OR5AN1, PIWIL3, SPRY1, GPR21, CDKN1B, KPNA2, PDE8B, SGMS1, ELP3, TMED2, PBX1, DNAAF19, SYNPO2, ATP2B4, NRGN, HOXA5, TLR10, SLC25A6, SCLT1, ZNF16, SLX4, COG4, ZDHHC13, MRPS24, RAD21, MCPH1, NSRP1, GALNT5, PCNT, NLRP5, CREB3, NCOA1, CTRL, ATP13A4, CDC42EP3, GRIA4, JARID2, DDX3X, SPON2, NDUFB4, PPARG, TRPV2, CD2AP, ABT1, LHX9, NFIB, SPAG4, OLFM4, H3C2, TOR1A, SLC25A35, GFI1B, GDF2, NTRK2, OR4D11, SPATA6, DMTN, ELOB, CTDP1, MGST1, LRP1, LASP1, HTR1A, RAB25, ATG10, FGF10, STXBP5L, TYROBP, CHAD, HSD17B10, SF3B1, DTD2, PCDHB4, CXCL12, ODAD3, DRAP1, NOXO1, EGR1, FGF7, RNASE10, AQP1, BCL11B, MPP7, RTP5, STX1B, CAV3, TGFB3, TBC1D21, PLCG2, APOBEC3C, NEDD4L, RHOA, UBB, CEP126, PON3, HNRNPD, RPL10, TNFAIP1, ICA1, WNT3A, ALG1, SUMO1, EDN1, ANOS1, KLRD1, RRAD, IDE, PSD, VARS1, FGFRL1, RGS14, HYAL2, F7, HTR4, PRKCE, CRBN, KCNK2, AGR2, H3C6, FAT4, IL27RA, TLE1, TMEM203, SRF, DVL1, SERPINE1, TIMM10B, CLU, NUDT7, TSC2, XRCC3, BAG3, RPS6, CSRNP3, UBE2B, GRM4, SEMA4D, CYP4V2, KIF12, AVP, RPL27, HTR1D, COX5A, SMDT1, ATP6V0A2, ATP13A2, STXBP6, UBE2E1, ACACA, COL6A5, COL4A2, DMRT1, GTF3C4, CCL3, ZBTB25, RAC3, PANK2, ZC3H12A, STX4, DDX11, DAPK3, CACNA1S, SLC12A5, EGLN1, UNC13B, IL6, S100A12, USP17L2, EDN3, SLC24A1, CAMK1D, APP, VAMP2, AR, FBXO5, TAL1, PRICKLE1, KIF26A, KCNQ2, WEE2, PTDSS2, S100A10
Column: pone.0200003.s006.txt--Unnamed_393

Genes (426): SIK1, ADSS1, BTBD9, XYLT2, CCT4, VIL1, DUSP1, CDK5R1, SOCS5, QPRT, PARK7, PIM2, RPL28, F2RL1, NKX6-2, MTDH, TTK, HLA-DRB4, HEY2, OR6F1, AGTR1, CDC25B, PYDC2, ATL1, RRM2B, LPCAT2, TBC1D22B, NRG1, OR2T3, PCYOX1, SPTB, HEG1, NDN, HLCS, BECN1, TBC1D2B, KRT16, SACK1D, VAMP8, COL6A1, ANKLE2, HLA-DPA1, IFNA2, PDK2, TAF2, SLC6A19, RAPGEF3, NEK6, LDB1, KLC1, DZIP3, SHISA9, SNX4, GTPBP2, HRNR, MPO, FOXI1, EP300, RPS6KA5, SLC16A7, DRD2, NONO, KCNJ2, UPK1A, STAR, PRKAA1, NDFIP2, NDNF, WNT1, SMAD4, KNTC1, SLC44A5, ITPR3, ARC, API5, SOX30, MGARP, AGRN, HUS1, HTR1E, OXCT1, EPC1, ADRB2, DRD5, RARA, CD40LG, CDKN2AIP, TUBB6, TBC1D31, CHRNB4, SLC18A2, CEACAM1, OR6A2, EIF2AK2, AIF1, NGF, EBF2, ATP2B4, VIP, CDC34, C1QBP, PIF1, DDHD1, CYP1A2, EPOR, NRG3, MPC2, YWHAB, PALMD, PLA2G5, LYN, QTRT1, PRKACB, PLK3, CTNND2, MICU2, AKT2, TNIK, ITCH, CETN2, CYP2C19, APP, GJA8, CRY2, ARHGAP45, LINGO4, BIRC7, GOLPH3L, C1GALT1, CACNA2D4, HELLS, ST8SIA4, PSMD8, HTT, CARF, RNF213, DNASE1L3, YPEL3, CDKN2A, GBA1, NKX2-1, PPP1R9A, MAGI2, ANXA5, LAMP1, TBC1D21, IQCF1, WFIKKN2, KATNA1, MICALL2, WLS, MCM5, SYT4, PPP1R9B, PLRG1, PIGF, CHI3L1, SLC26A8, APAF1, HELB, LHX1, ITGA1, KRT8, MAP1B, FBXW8, SNX32, NYX, CCR4, MAPK13, DIAPH1, PDSS2, H2AX, ATP6AP1, PADI6, NDUFB5, HHEX, CSPG4, CHD7, PUM2, ARSD, TOP2A, PLXNB3, NUCLEOLIN, SF1, CDC6, SLC7A2, TCHH, NSD2, RPS14, CCNE1, MEN1, TNXB, DEFB121, ATF6, OR51M1, MTOR, CX3CR1, KRTAP9-8, POLR2M, GTF3C5, OR1J4, FOXC2, HLA-DQA2, VTN, TGFB2, SLC13A2, NCOA1, TINAGL1, LRRC4C, PRAMEF4, MED10, IGF1, SLC45A4, WASHC1, SLA2, UQCC2, HLA-DRB5, GBGT1, ALG1, ETFB, ERC2, ATG13, DEGS1, UAP1, PSMC6, ACE, RABEPK, MRTFB, CNGA1, EGFR, UBA52, GSK3B, DNAJC27, SLC4A1, TSGA10, COASY, CCNQ, PFKFB3, POLR2C, PIP4K2B, PRKDC, CHMP4A, NANOS2, BTK, OR6P1, GNAQ, FKBP1B, TUBGCP5, RPS6KA2, GNA13, SETD2, ATP1A3, PEA15, SFRP4, FZR1, GNA15, NKX3-1, SAA2, UGT1A1, LGR4, TP73, DIDO1, CHMP2A, TRIB1, NIPSNAP1, CCT8L2, DAB2, GSTA3, CORO1A, IL6ST, NKX2-5, DEAF1, MYOCD, ZNF345, RHO, CCL21, RACK1, ETNK1, PSMA6, PLCB2, SMYD3, FAM76B, MBD3, RAMP3, PCDHA4, TOP1, TENM1, HAUS4, ADH7, BRS3, TUT7, PEX7, MED24, BDH2, IFT172, GABBR1, CUL1, TRPC4, IFFO2, PLD6, BMP2, SRF, SOX18, TBX3, NR4A2, STRADB, CNTROB, PIK3CG, C1QTNF3, KCNJ11, B2M, ERCC6, WFDC1, MIEN1, IL6, HLA-B, BMP5, BARD1, SPAG8, COPS5, GNAL, GPR141, FPR2, HCN1, AAR2, PLCB1, PHACTR4, PPHLN1, USP20, PPP1R13L, SFRP1, RYK, DCN, FZD2, IGL, LAMTOR5, KLB, GCNT2, EZR, SMAD7, SPATA18, SPP1, AP1G1, ANGPTL3, KCNF1, BATF3, DNM2, AK2, OR2A25, JAM3, TK2, CCK, COX10, SRPRA, TMEM47, PDE4B, MED1, PDE4D, PLA2G7, EMSY, TOMM22, SNF8, RPL41, AKT1, GPX4, BTN3A3, HHAT, HRH3, CDC25C, BOK, AP2A2, NSA2, MT3, GDI1, KRT4, ITK, PTPRK, SLC46A1, MERTK, CDX2, SEC62, THBD, AGER, FOXO1, AZU1, PAK1, SGPP1, CDHR5, OR1D4, STC2, NOTCH1, FABP1, ERCC3, AKIP1, TLE5, IL20RA, DVL2, IL1R2, GZMA, H2AC18, MTF2, SPTBN2, GRHL3, KCNJ14, EFNB1, RAB17, BCAM, ELANE, PLPP1, PRKAA2, IL13RA1, PRKCQ, CDC45, KCNC2, USP44, TEK, ATP1A1, OSR2, SH3BP4, SOD1, BCL2, GIP, MINK1, FAS, PLCH2, APBB1
Column: pone.0200003.s006.txt--Unnamed_394

Genes (421): DENND1C, MSX1, B2M, RCC2, CNIH2, KEL, RAC1, ARF6, NSMAF, CNN1, SPRN, IL15, UBC, MLH1, PSME4, YWHAQ, HS3ST5, SERPINB3, MYBL2, TLR1, COL2A1, DHX38, GRIN2D, RPL36, TMOD4, GOLGA1, ABI2, BAHCC1, STK25, DBN1, BCL2L11, SARNP, TTC7B, PIP5K1A, CALR, P2RX2, RBBP8, ZNF385A, HTR2B, PMEPA1, RING1, ASH1L, ZBTB1, TIMM8B, DUSP26, VPS33B, AS3MT, IFNA16, TNFRSF18, XPC, SYK, SIK3, REST, TYRO3, SHROOM1, MCEE, CEND1, CX3CL1, ADIG, PLA2G12A, PSMB4, NR5A2, SERPINE1, EGFR, POFUT4, DMAP1, FOXO1, CSF2RB, ATP5MG, SLITRK6, STRAP, ADRA2A, SLBP, PSMC1, MTR, OR5K2, IFNB1, ACER2, SNTG1, KDR, GATA3, SCRIB, PDC, HAL, RNF24, RIOX2, TMOD3, KHDRBS3, AP4E1, BRSK2, SMAD6, IFNK, ACTB, WBP11, CEBPB, PITX2, IRF3, UFL1, SFN, GTF2F1, BPIFB2, USP9X, ABCA7, SPNS1, TNFRSF11A, DHX36, BCL11A, DYNLT2, DPYSL2, SPAG1, FERRY3, RAB36, NR2C2, IL1B, SASS6, USP20, GHSR, MT3, SAA2, TBC1D30, ITGA3, ARF4, CRBN, PLAU, GNAI2, SNRNP40, ARNT, EDN2, DLG1, HMGCR, SOST, OPTN, SLC22A12, PLK2, PIK3CB, UQCC3, PPFIA4, PEX11A, THPO, PLCE1, SCAF1, PABPC1L, PARP1, CUX2, ANO1, APC2, UGT1A1, SCPEP1, FGF23, ATG4D, ST6GALNAC5, USP27X, SHC4, RIC1, NSMF, TKT, H2BC12L, NR2E1, RHEBL1, CCL21, ICAM3, SLC25A14, HLA-DRB5, NEK6, MAP9, SLC24A1, CDKN1B, TWIST1, RTP4, COL5A2, INHBA, KIF11, ATP8B3, MAPK14, PGM2, KYNU, SLAMF6, SMAD3, RNF135, HPS4, DNPH1, PECR, TSPY1, PPCDC, HCN2, OIP5, CSPP1, IL20RA, IL12B, IFNAR1, TLR5, FXYD1, RBFOX2, GDF9, SLC26A1, GPR35, CCNA2, CD28, OR8B2, MZF1, DCTN5, VTN, SERPINA9, HTR1F, NEIL1, WNT4, TRPV4, GPX7, RB1, SLC33A1, SLC66A1, PPP2R3C, ACSM5, FEZF2, CYB5A, CHD7, EIF2B5, HMGA1, RPA2, SLC10A4, ELK3, MRTO4, STX18, TGFBR3, UVRAG, BCL2L12, CCR7, PPOX, PCDHGA7, TMPRSS6, APOA1, EZH2, GPD1L, SERPINB9, SDCBP, SLC1A2, NODAL, PRKD3, RNF40, NGF, SMN1, MAP3K3, PDCD10, CREBBP, BAX, OPRK1, CR1, OPRM1, USP48, SRGAP3, POLR2A, TYMS, UQCR11, PTPRU, CHAD, SPN, OR10R2, BMPR1B, MMUT, EGLN3, IL36R, AQP1, KDM8, MFRP, OXT, SAA4, SIRT6, CUL4B, SGCD, PLXNB2, COX5A, TIMELESS, UBB, PEX12, VAV3, VCL, NRP1, AP1S2, ANAPC11, SLC4A7, STMN2, KCNA6, TAB1, SH3GL1, PTPN1, MAP2K1, MARK2, FZD1, FOXO3, ATP13A2, RIPK1, DIS3, CLSTN1, FMOD, F2R, MTMR2, PARD3, SHQ1, SOCS5, FGFR3, TNFRSF1A, HMGA2, CACNA1S, UPF3A, RSL1D1, PCYT2, ATP6V1B2, HEY2, DRD1, FLVCR1, OR52K2, CTDSPL2, KDM7A, TNIP3, NRARP, ASH2L, CCR2, CCNH, RUBCN, SETX, KCNA5, RPS6KA3, TBC1D32, CYP7A1, NIPAL3, SNX2, JAK2, CSNK1A1L, RGS19, PLAUR, ADRA1A, SLC25A37, CNTLN, FOXE1, HES5, IDE, CENPB, PRKN, ADRA1D, NCF1, MAPK7, MRPS2, DDX18, DAB2IP, NCOA1, MMP2, OR5AR1, FCER1G, SLC25A25, CACNB4, CYFIP1, CCKAR, ZFAND2B, FGF13, CREB1, ACTR3, IFT70A, LMOD1, BTRC, KDM6B, OR4C12, NF2, OR1D2, TPP2, STXBP1, CGAS, ACSL6, TMBIM1, KRT81, MLKL, SFR1, SLC12A4, CAT, DNAJC27, LENG9, SSR1, CDC16, CRIP1, CHRNA5, COX7A2L, MYO1G, DOCK4, UBE2G2, MYOD1, LTK, LUC7L, SYT4, RAB1B, PGR, DAPK3, ZNF224, WIPI2, AGT, FOXL2, GRAP, MED12, WNT10B, MICALL1, TRIP6, DNM3, CLPTM1, CPEB2, ACVR1C, RCAN1, PLXND1, STK4, EPYC, ITSN2, MYOG, IST1, LRRC15, TNN, COX7A2, EIF4EBP1, NFE2, TMF1, ADGRF3, PTEN, PNKP, BMPR1A, FGF12
Column: pone.0200003.s006.txt--Unnamed_395

Genes (416): NAXE, PLA2G3, C3, WASHC4, PHB2, BLOC1S6, SMAGP, CREB3, NCOA2, MRPS35, RAMP2, MIEF2, FERD3L, ADCYAP1, SERPINF2, ZSCAN10, ATF3, DLL4, AKR1C3, HRAS, ADGRL4, RBPMS, EDEM3, PPP2R2B, HEXA, GSPT1, SKAP1, GAPDH, CDH23, TLE2, CCNK, H1-3, MED12, DPYD, PROK2, MYRIP, FPR2, CDC42EP4, IL24, CAMK2A, P2RX7, TFPT, AMN, ATP5MF, ARSD, KLF3, KIF22, STAT1, SLC39A9, H2BC17, APOA4, OR5B2, PCDHGA2, VCL, TACC1, MKLN1, ATP4B, SLCO1C1, MBD4, AXIN1, TBC1D30, SLC13A2, ZRANB1, VIL1, PTGER3, IRF9, ZNRF2, DRD2, MME, TAS1R3, TBC1D2B, DMGDH, IL15, ITGB3, SLC11A1, SOX12, FZD8, OSR2, RIPK1, APBB1IP, ARNT2, OR5AL1, RFX2, CPSF7, STMN3, FBXW7, BIRC3, TRAF6, NPTN, ANKLE2, IL22RA1, PSMB3, CNEP1R1, ABCB5, CAMK2B, PRMT6, COQ7, S1PR1, DOCK1, PIBF1, SRC, VPS25, XYLT1, IST1, PTPN5, RRAGD, EGF, ATP13A2, ZNF541, GNPAT, UQCR10, ERBB4, MYBPC1, ILK, LILRB3, NHERF1, E2F8, TIMM8B, ASRGL1, CD200R1, ZFAND5, CXCL11, FUOM, ANXA6, ALDH1A2, OR8I2, P2RY2, UBC, FSTL4, CEACAM1, PAK4, TOP1MT, STRAP, NTRK2, POLR2J, UGT1A1, AGT, SPAG9, SLC30A2, ABL1, UBAP1, RPP30, AP3D1, PKMYT1, NUP93, GABRA5, TYRO3, BRD4, PIN1, ZC3H12A, KLK7, EIF4EBP1, STIM2, ANXA13, RTCB, SYT17, PGAM2, SDC3, ACVR1, CCKBR, RAB5A, NODAL, CAMK2N1, CSF1, UCP2, AVPR1A, H3C14, SIAH1, DKC1, PDIA3, LDLRAP1, PLAUR, ATP5F1D, TK1, TUBGCP6, LMTK3, NCK2, CTNNA1, SLC35B2, HNRNPU, SRI, PCNP, NDUFV3, NR4A3, STAT5A, TP53, RPS6KA6, CCT2, MMP21, TCP1, BCL2L13, NDUFA13, GCNT1, SHANK3, LIG4, NCOA1, SMC1A, CLDN7, ZNF865, ADAP2, OR4N4, MAPK1, TRAF3, CSE1L, CPEB2, KERA, MSLN, LMBR1, ANXA3, CARD14, TBC1D5, NASP, NOS1, TPK1, SCFD2, CAV1, ABCC1, KRIT1, KLC1, CHAF1B, CRKL, CLEC4M, AMHR2, CKM, VANGL2, H2AC20, LMF2, CTR9, OR10J1, MLF1, FOXB1, CSNK1G3, FGF1, OR2T29, JUP, UBA52, AFG2A, CDX1, MAP3K9, FBXW8, MTOR, CIDEB, CRH, DCXR, NFX1, KDR, ISCU, PML, CSNK1D, MYO5A, LEPROT, RGCC, H1-0, FUZ, SHC1, SEC22A, PAX5, MAS1, CXCR4, SIX6, TAF6, CDK11B, CTNNB1, LZTS2, DENND4C, PPARGC1B, ATG9A, RAB37, CD14, PCNT, NFIL3, SNPH, WNT2, HECW1, DTNBP1, ACSL3, WLS, IL36R, G6PC3, POLR2F, OSBPL5, RFX4, HNRNPCL1, CEP192, RAD52, AHSG, IWS1, GLS2, FGR, ICA1, LDHC, HLA-DQB1, VASP, EHD2, SERPINA6, OR10A4, ADCYAP1R1, ALKBH5, LPAR2, GOPC, H4C1, STAP2, SFTPB, CCL3, MIIP, PFKL, ADCY4, ARID4B, ARFGAP3, PCDHGA1, SREBF2, TOP2B, CDKN2D, ANAPC1, GATA1, XCL1, TAS2R16, SFRP2, CAMK2N2, PIAS2, GABRA4, PHIP, MYOG, GPIHBP1, RAB3GAP2, NTRK1, TRAT1, PSMD9, VIP, EIF2AK4, LRSAM1, VPS4A, CNGA4, TRIM13, RALB, FZD2, VPS53, CCL18, CASP3, PTK2B, ERLEC1, RAMP3, HTR2A, EREG, MT3, CHD4, CUL5, BHLHE40, VAPB, RABGEF1, BMP6, MILR1, RAD51B, ANKS1A, NR1I2, TIMM50, SSR2, BMP7, LRRK2, SNX14, STAG1, ZFP36L2, AGER, METTL3, NOS2, HNRNPA1, ITGB1, CD6, TAL1, MAP2K1, CHRNA5, CXXC1, STAP1, PIGF, CCNT2, TRIM9, ADORA2B, NR0B2, SLC7A6, SLC12A6, TGFB1, OCSTAMP, COPE, SMAD1, S100P, CCL5, LPAR3, AP5Z1, SHTN1, HFE, BCAT2, DNM2, RNF185, PTN, PDZRN3, SCRT2, KRT3, TTC8, ACOX2, UGT1A7, PSEN1, LPCAT3, SOCS7, KCNJ14, GTPBP1, DPY30, HLA-DRB4, PRPF8, ATP5F1B, CEP20, SYTL1, CYP26B1, TGFBR3, IL2RA, SELENOT, UBE2G2
Column: pone.0200003.s006.txt--Unnamed_396

Genes (416): NABP1, TRIM62, CRYBA1, IRF8, PTGER4, ACTN1, ARHGEF38, FUT7, FEN1, GPRASP3, EPS8L2, OR4C6, C2CD3, IL1B, EZR, C8orf44-SGK3, TRAF6, ITGB1, MAGEC2, KCNQ4, RBM6, LIMS1, TNFRSF19, GRIA3, PINX1, CHRNA2, RFNG, HLA-DQB1, CYP8B1, AMFR, MED25, KCNF1, COL5A1, SEC31A, MED27, P4HB, MAF, PTCD3, AURKC, LIN28B, CIB1, MAPRE2, TMPRSS11A, GNAI2, NDUFV3, SLC30A1, MYOG, NOXA1, ALKBH1, BMP1, DTX1, PNN, HARBI1, SOS1, TP63, SLITRK2, GNAT3, FGF2, NR4A3, FANCM, ADAM21, SOX10, PSMD14, PML, EPHA7, KIF18A, BYSL, SPOPL, RPGRIP1L, PPP3CB, FOXC2, P2RX4, PREX2, NCOR1, FBXO8, ARHGAP27, TP53, CAPS, IFNAR1, EDIL3, ISL1, APOH, BRMS1L, CRP, FIGLA, SMAD2, DFFA, P2RX7, RASIP1, NEDD4, RAP1B, TRIM15, TMEM67, MRPS23, RELN, MAP1LC3B2, CFTR, SSR3, DYNC2H1, CXCL14, HOXC10, TEKT5, FYN, CDC42, ZPR1, PRKDC, FGF12, SLC38A9, CORO1A, SPRY1, PTAFR, MAPRE1, CRYAB, LYN, OR6V1, STOML2, STK24, GUCY2C, IFI16, SLC17A6, MATN1, CALCR, DPYS, SAV1, TOM1L1, TAF7, TUBG1, ARRB2, TRAT1, PTK2, SLC9A4, PNPO, PSMB1, FLT1, THRB, PSEN1, ATL2, MYO1C, AKT1, PTPRN, ACOT7, DNAJB2, DDIT3, ATP1A2, CPEB3, GRM7, RAC1, RCVRN, SOCS2, FERMT2, SEMA3D, CTNNA1, SLC6A20, PAX6, ARSG, CSF3, CNTF, SMC3, PHPT1, ATP6V1H, VEZF1, CNOT8, SLC8A2, USP13, FAM9A, GNRH2, RINT1, GOLIM4, OSTF1, TRERF1, P2RY8, CDH2, NLRC4, SLC38A5, MAD1L1, PURA, AGRN, SGF29, SIX4, AEN, RRP7A, LRP6, THRA, MVB12B, NEFL, OR4K2, SLC34A2, MRPS33, PTGS1, PTGS2, ADCY10, PLAAT3, NETO2, RALB, CSNK1A1, VDAC3, MACROD1, SERPINC1, C5AR1, THOP1, TMEM39A, PALB2, DEFB125, PTK7, CCDC39, NPM1, TAC1, CEP43, ATP2B2, NOG, A2ML1, DSTYK, TRPV2, AKAP4, CHGA, CELSR2, RPGR, WNT3A, PAPOLA, SLC12A1, SNAP23, NOLC1, GLUL, WIPF1, RTN4RL1, CACNG3, LIN7C, TPCN2, MYADM, SPHK1, TIMM22, RIMS2, TRIM31, UBB, CLCN6, CRTC1, SERPING1, EOMES, ZNF280B, CEBPB, PSAP, UNC93B1, GREM1, STX10, TMEM178A, BACH1, TSPO, MGARP, LPCAT4, PHOX2B, AP3S2, SLC9A1, RBM8A, ERG28, WBP2, AASDHPPT, JAK3, NHS, FFAR1, RPS15A, CRIM1, PRKACB, GRIN1, CD14, HTR2B, NDC80, HEXIM1, ODAD3, SH2D2A, KCTD5, TGFBR2, PDIA3, KCNN3, PDX1, TUBGCP4, PDYN, NME4, POLR2J2, PPARD, CRYAA, DCHS2, OR2B8, SERINC5, CNOT1, DNAH11, SLC3A2, DNASE2, EED, SV2B, FAM20A, GABARAP, TMEM161A, ERBIN, NEK5, SRMS, CDC5L, LAMC1, RNF139, MSX1, TP53BP1, JPH2, TBX3, PYCARD, DLL4, PIK3R3, OR2A4, MAD2L2, CPNE3, CACNA1B, IPO5, SERPINE1, UQCR11, LDHA, IFNL1, HOXA11, NCOA6, LRPPRC, TRPV6, GRHL3, FOXC1, NTRK2, MYF6, C1QTNF3, PIKFYVE, FAM13A, TK1, HHIPL1, MRE11, HMGA2, GDF2, FREM1, SPATA6, OCA2, SCFD1, MTHFD2L, H2BC17, ZEB2, NCK2, STX4, KPNA1, ATP6V1G3, B9D2, MTHFD1, P2RX6, THY1, P2RX1, KDM2B, SLX4, PGLYRP3, TFE3, GNE, STAT5A, TLE2, KANSL1L, TBX2, EPHB3, SART1, GRHL1, KCNIP1, HSP90AB1, LY96, TGFB1, FADD, RNFT1, BCAR1, CTSS, KARS1, ATP23, PPP2R1A, LCE1A, JAKMIP3, KIAA0753, FIGN, HNRNPH1, SOAT1, NTF3, F5, PDPK1, CRHBP, CLN3, BIRC2, F13A1, OS9, PPP2R3C, IRF2, LGALS9, PTN, RAPGEF1, SHPRH, RPL10A, UBC, FOXF2, TENM1, ARPC5, RGS3, WNK2, ZBTB16, NPY1R, SST, GBF1, CPNE1, BAG4, DNAAF11, AK3, KIT, TNFSF13, COLEC11, KISS1, B4GALT7, RPL4, HMGCS2, CHST3, FMR1, KCNC2, DHFR, ALDH1A2
Column: pone.0200003.s006.txt--Unnamed_397

Genes (414): RSKR, NPPC, TSC2, TERT, EGF, TOB1, DGKE, GNG11, EBP, TACR1, RAD51, SMARCA4, LMCD1, PER2, NOX1, CRTC1, VRK1, NCOA3, PLK1, BCL6, WNT3A, SPON2, TAS2R19, SEC23IP, IL27RA, NR2F2, IFNA16, KAT2B, NDFIP2, SRRT, FCER2, KITLG, CACNA1B, UBB, PPP3CA, CELA2B, ZC3HAV1, UBN1, PRKG1, MORF4L1, GDF5, SCRIB, BMP4, ERCC3, CAMTA1, LAMP1, ARL13B, CAD, OR2A12, NCF1, PLSCR4, CYP26B1, FOXA2, DDX18, SNCG, TP53, ATP5PF, BMP2, GUCY1A1, ADCYAP1, C5, CENPF, TBR1, ATP2A3, P2RY1, SPAG17, EIF4G1, BBS4, RGS12, DRD2, FOXP1, RSAD2, DCK, KCND3, SFRP2, ALG5, WARS2, KPNB1, TRMT11, SPTBN2, MYO5A, SLC35A5, CPLANE2, COG3, FBXO11, CFH, FLOT1, CSNK2B, DBNL, IL12B, DRC7, MAPK14, MTCH1, APP, IER3, RBP1, AMIGO1, PPP5C, SLC10A4, IL1A, ITGA4, STX5, DMRTC1B, TESK1, SORL1, CMTM2, MAGEA2B, S100A10, CTNNB1, NCF2, ACOX2, NCAN, TNNC2, SPNS1, ACVR1, SENP2, SLC1A3, RELB, ADGRG1, LRFN4, AFAP1L2, TMUB1, S100A14, LRRC66, SCAI, TNKS, THBS1, DYNLRB1, CHCHD4, EHMT2, P2RX7, ATG3, VIP, EDNRA, NDUFA9, KCNIP1, HMOX1, CPLX3, CHMP7, NTRK1, SLIT2, TBX19, LMTK3, SORT1, COLEC11, ABCA1, PQBP1, SLC51A, LYN, KNSTRN, KCNG1, DMRT3, ZFR, EPCAM, TAOK2, MYOCD, DBF4B, TBC1D7, EIF4EBP2, CACNB4, CACNB3, DPAGT1, GDNF, LRPPRC, ZC3H4, SEMA6A, RTRAF, HEXIM1, ASCL2, FOLR3, RPL17, BMP5, LAMTOR1, GRID1, SPTA1, CDH13, FERMT1, CLDN1, KCTD13, ZEB1, OLR1, BSG, COX4I2, CBLN1, PHF20, SNRPF, SOX3, SMAD3, DDHD2, F2RL3, NREP, CHML, H2AC16, TGFB1, FGD4, WAS, CATSPER1, NSMCE2, SEC13, PPP4C, ACACA, ARF1, LIG4, ATP6V1F, DCTN5, OR4K3, QSOX1, RUNX2, PDCD6, N4BP1, NOBOX, HYAL2, HEY2, PKD2, BCL2L1, CCNB2, SRSF3, TRIM16, ZCCHC9, FLT3LG, KDM4C, FBXL20, EVL, VAV2, DIO1, HCFC1, TMEM175, SFRP5, ID1, DAG1, PDK3, FYN, PTPRN, NPNT, RPS25, CACNA2D3, BMP7, CNTN2, PRKCI, FZD1, RGS14, VAX2, MASTL, SLC22A6, GNB5, FMN2, COX7C, EPHA2, USP14, TP53INP1, ARIH2, PURB, EPHA7, RBM39, F3, SH2D1B, MAVS, RAB11FIP1, H2AC6, FEZF2, CDH1, UBA52, BECN1, DTD1, EXOSC5, NRROS, SYK, OR10D3, SIRT4, LTB, CYFIP1, VIPR2, HES5, SSR4, DEGS1, TNK2, CNGA4, RMND1, MAP3K10, MDH1, CRYBA4, BCL3, PIGX, CD28, HTR2C, GPD1, DUSP18, MYH3, MARK4, CHCHD6, C8G, CHN1, ARHGEF18, INS, ERBIN, WDR97, RNF146, DARS1, PTEN, RAF1, HSPA8, LNPEP, ZBTB16, DEFA3, FOXD3, ALOX12B, MTIF3, SLC3A1, ADAM2, CLU, PLXNA2, SPOCK1, POLE2, SLC12A4, SPINK5, OR4S2, RTN4, CCL8, CDC37, CSNK2A2, COBLL1, KCNJ11, RDH13, OSR1, USP37, LPIN1, SIL1, GPR148, CLEC6A, APBB2, SERPINF1, TBC1D10B, NANOS2, RFX5, SLURP1, ARPC2, ABCA8, LGALS3, PCNT, TPCN2, KCNF1, SPI1, ABCG8, OR52L1, PRPSAP2, ACSM6, GPX1, CFAP263, IL18, TXNDC17, ATP13A3, ALDH1A2, TBC1D22A, FGFR1, ZNF335, VAV1, ACSM3, NUSAP1, INPP5J, PTK2B, TWF2, PRRX1, VPS11, RASAL2, SLC26A7, PINK1, STX18, LRRC4C, TRAPPC10, TFR2, PTGER3, SOCS5, TPP1, H2AC4, PPT1, KIRREL3, MYCN, CAPRIN1, EDNRB, ARHGEF4, TNFSF4, HDAC3, MAP2, MBOAT1, KRAS, LRP5, FER, NEUROG1, COL6A3, ABR, MAP2K6, SNAP91, CITED1, TFF3, CAPN3, AMN, MTX2, EPX, CIB1, INTS2, STK11, DAB2IP, ATP9B, GH1, CIITA, KLF12, GSTM3, OPN1SW, SMAD2, RPL36AL, POU3F3, FFAR1, UCN2, MAGEL2
Column: pone.0200003.s006.txt--Unnamed_398

Genes (412): VMA12, NUP160, POP5, WDPCP, LRSAM1, TP53, ACOX2, SESN2, CA7, XRN2, PTK6, ACACB, NFKBIA, ARPC2, GM2A, UTY, ADCY1, GTF2H2, RGS18, ECM2, ATP6V0E2, DLG4, SRD5A1, TMBIM6, ADCY2, EGFR, PRKCZ, IL1B, IL1R1, TRABD2A, P2RX4, GNB3, PRLR, EDN1, KCNS1, HLA-DRB1, CNKSR1, ITGA5, MYH3, ABRAXAS2, CDC6, TAAR5, SCN7A, NF1, SULF1, TEC, KIRREL1, EID1, DOCK4, NPR1, PLCE1, SLC38A9, PUM1, TRMT61B, TOP1MT, MED1, ATF3, RGN, NIPBL, ZYG11A, CD6, PRC1, DTX3, STAP1, CARD14, DRD1, CUL3, GLI3, NPC1, ZNF350, CENPC, CENPV, HMG20B, CHAF1B, ITPR1, PDS5B, TACC2, MDFI, PRPSAP1, WNT2, NEK6, SLC28A1, PGLYRP1, SOCS3, MPC1, TNKS2, VAMP5, VCL, ZNF492, USP34, CD46, OXT, NOS3, UBQLN1, SMAP1, SRY, BAX, POLA2, STIMATE, BAK1, FHOD3, HAUS1, WRAP53, TCP10L, ABCG1, NEK9, HARS2, RAD21L1, HEY1, CLASP1, TLR1, MRPL57, AP2B1, FARS2, AMPH, OR2C3, FKBP4, GDF5, TCF19, SPP2, ADA, SYK, MAU2, RAB1A, IMPA1, MAPK14, RASAL1, TEK, NR2F2, LIF, CHAC2, SPAG6, CD86, OR51G1, EP300, GBX2, IKZF1, PIKFYVE, TULP3, FOXP3, RIMS2, RXRB, EIF4G1, ELP1, ITSN1, ITGAV, SCN2A, CARD8, BARX1, SYNRG, RBFOX2, SAA4, CYP1B1, DNAJC9, EID2, EIF2AK3, COL13A1, BCL3, UVSSA, VCAN, CREB3, LRRC8D, EIF4E3, B4GALT1, TUBB, MUS81, ADAMTS1, EIF4A2, FBXO7, WNT4, RBBP6, ADGRG3, ATP5IF1, FLRT1, SIN3A, TUBA8, SPRY1, INPPL1, NGFR, NLGN3, KAT2A, TCF7L2, PRDX3, TEN1, IQSEC1, VTCN1, SNX31, ACVR1C, MAS1, PIGN, ZNF415, STXBP3, PFKL, POLR2G, FGF16, UQCRC1, ATP6V1A, FGF6, TARDBP, LAS1L, ZBTB4, UBE4A, SLC35C1, RBM22, SMARCA1, BLOC1S3, CD27, RAB10, IFI6, TMEM107, BMPR2, HGF, BMP7, GPR152, ACAT1, OR2T1, WDR33, ADAM8, BMP2, PTGER3, KCNH5, HARBI1, MAP1LC3A, QDPR, H4C6, CMA1, MMS19, PHB2, ADCY6, CC2D1A, UQCRB, DTD2, PIP4P2, RPS27A, HNRNPK, NRIP1, CLN8, CASK, ATF6, EOMES, FBLIM1, CCN2, SHC4, MYH10, ACSS2, PARL, PIWIL2, RDH10, DNAAF2, LTK, TSPAN32, PIK3R1, PRELID3A, CYP19A1, CCL5, WDR83, TNFRSF4, MVB12A, CD80, STAT1, MRPL14, ITGAX, ASIC4, ITK, MCRS1, TCAP, CLSTN3, CCNY, FAF1, KIDINS220, OR5A2, VEGFA, CDKN1C, CALM3, CCNE2, IKBKB, SRP54, OPTN, ITSN2, RPH3A, FMOD, PCLO, HERC3, NEO1, TWIST2, DYNC1H1, RTN4RL2, GNAS, CPSF3, RPE, SYT10, SYNE1, DHX33, OR8G5, RPS15, RC3H1, IP6K2, OR2A1, MAP3K7, SNCB, PIK3R5, ALG8, RAB35, PNPLA8, MESP1, BET1, IL15, F2, UBASH3B, LSM14A, TBC1D5, MYO3B, SULT1A1, CD68, SORBS2, APBB1, FPR1, ADNP, CACTIN, PIGS, SIX3, PRTN3, LRRC8B, P2RX7, NUMBL, FLRT2, HDAC11, PTGR3, TET2, KCNH3, UBA7, DNMT3A, PPBP, CDC42EP5, EVI5, ABCD3, WNT5B, TBX5, GPD1, RASA2, PDGFA, RPL24, SMAD4, INO80, TEP1, CDK4, ADCYAP1R1, TAOK3, EXOSC2, ZNF658, BRSK2, MAPK7, C4BPB, RRBP1, KCNA4, MED13, RAB3GAP2, PSMD5, RPA1, SGSM1, PDYN, CHRNA1, CD1D, CCDC81, ITGA1, HTR4, ECT2, GOLGA2, SYPL2, MECP2, ARRB1, ACD, ATP9A, EEF2K, KRT17, COX7B2, PRKACA, USP11, ACTA1, PRKAR2A, HACD4, FOLR2, GABRR2, HRAS, CCL15, HDAC4, GAPDH, PTPN11, GPER1, MYOCD, PSMD10, KPNA2, ADGRG5, TMEM59, MBD3L3, IMPDH1, U2AF1, TLR7, MAPK8IP3, TRIM9, ERCC2, EML2, PTPRA, ADAM22, ARHGAP4, WNT9B, SLC22A6, GRM7, LAMTOR1, AQP4, ADCY3, TMEM219
Column: pone.0200003.s006.txt--Unnamed_399

Genes (417): NCF1, SERPINA5, RITA1, IL36A, CREB3, GALNT2, TNFSF15, PIK3C2G, FAS, EXOSC6, AGFG1, TACSTD2, CHMP2A, NUCB1, ADRA2B, VPS36, TYSND1, P2RX1, POLR2K, HSPA2, ACSL4, U2AF1, SCN7A, COPS2, SPTAN1, SELE, RHOD, SORBS2, ICAM1, CHORDC1, LGALS1, CDKN1A, TRNT1, NSMF, CYP27B1, SLIT3, IFNA8, MRPS26, HAND1, SLC51A, CHN1, SUMO1, INPP5J, CCT6A, ST6GALNAC2, WFIKKN1, PTPN1, SLC4A1, ALDH4A1, LILRB2, THRAP3, RPL6, GRID2IP, SSTR4, PSMD8, STAT5A, ENC1, SLC16A3, LRGUK, RPA3, LRRTM4, CCR5, CTSH, TRPM4, AMDHD2, MAPK6, STOML2, ATP10B, OR4C45, GABRB3, GAD1, NDFIP2, GCM1, NUP43, RAB11B, QKI, TMEM126B, DBNL, CAMP, UVRAG, FANCM, PRKCZ, AKT1, BLM, SH3KBP1, EDNRB, RUFY3, PEX5L, KRT9, DDX39A, CCDC61, GPS1, FSHR, CARD8, AMT, TGFBR3, KCNH1, NDUFB11, CLPB, HOMER1, CRYAB, BAG5, GATB, DNA2, SLC36A4, RNF144A, EIF2AK4, H1-7, SETD7, CAPZA3, NUMA1, STAR, LBP, OLIG2, NCKAP1L, KRT17, CCL17, CPNE6, EPHB4, RASA1, ITGB6, DACT2, NABP2, ATIC, CD74, ABCB4, GPLD1, ORM2, IFNK, RASAL1, TRIM34, AP3S2, EDEM3, PRKCE, PRDM5, GFPT2, TGFBRAP1, TRIM37, ANO6, ACSM1, TBC1D30, CISH, PEX14, BLK, PKD1L2, DEFB115, LAMC3, NELFA, FGF22, EOGT, TENT2, KCNS3, PCSK5, MDGA1, AMFR, YES1, VIL1, ADRB1, NPPA, MECP2, DOCK7, ADAMTS2, CHMP1B, AXL, HDAC3, RHO, FGD1, SNAPIN, APOD, PRNP, OGDH, HTR5A, SEMA3A, CHST4, SRSF5, ADCYAP1, PEDS1, PROC, CUL4B, STXBP5, GZF1, TICAM1, GAL3ST4, PDIA3, BTN3A2, RELN, WIPI1, PHRF1, ABCA4, ATF3, GBP1, ZNF331, SKA1, TP63, GLCE, RANGRF, CEP170, CNOT6, CDK5RAP3, TBCA, PALMD, ATP5F1D, SERPINA4, GUCY2F, PSMA8, CORO7, ZKSCAN5, TPCN2, MIF, EPC1, MSL3, ALOX12B, WHAMM, SLC2A2, KIF1C, IRX5, AKR1E2, GCNT1, OR6Y1, CD84, SCARB1, SOX18, MYLK, DLGAP2, FLCN, LRFN2, NCK1, RUNX3, KCNJ16, ALDH18A1, KLHL23, SNAI1, ACAA2, ADAMTS9, NKAP, ARIH2, WDFY3, MICU1, MALL, HOXD13, TGFBR2, CA2, CASP1, GP1BB, IRAK2, FADD, DAG1, TSPY10, PPARG, ATRX, FGFR2, NRK, PHACTR4, POU3F2, CTSG, PSMB3, KHDRBS1, ACOX3, TRMT112, ANAPC11, RPS27A, RPS18, FGFBP1, NCAPG2, AGRN, B2M, CDKN2B, ITGAV, RALB, IST1, VEGFA, KDM4E, DISC1, PRKCA, WWOX, BGLAP, TTC21B, CACUL1, MDFI, TMED9, RAB25, JPH2, KIF20B, CNTN2, DNAAF2, PLA2G4A, MAPKAPK5, YIF1A, MYL9, SFRP2, MMP14, NUP93, TRPC6, MAP4K1, MGMT, SLC22A8, LTA, PCDHB9, FABP9, MARCKS, ERG, TMEM231, TRIM27, SLC17A4, PVALB, NPNT, ASB9, CHRND, NME1, CXADR, ECT2, ZP3, USF2, LIF, NDUFA13, RBMY1F, FGF18, DPT, PRDX3, CHCHD5, MKI67, PAK1, WNT1, ATP8A2, FOXD1, HAND2, PLCB1, RPL12, H3C4, CFH, BRCA1, LPAR1, LSM4, CHKB, DDX25, SYT17, HERC1, RADX, VSNL1, CORO1B, CHUK, SMARCA5, DUOX2, KCNH4, PLA2G1B, MRPL43, SLC26A6, SMO, GRB7, TLR7, SHISA9, FOXP1, FEZ1, CENPL, PSMB5, BTN3A1, H2BC13, SPRED2, ZFYVE26, FOXO6, PSMB4, UBB, PLCG1, UBC, GCGR, IFT122, PPP6R3, TRHR, SLC6A8, CC2D1B, FAT4, IL23A, OR8J1, FTH1, AVPR1A, NSMCE1, FMO4, DRAM2, DYRK3, HRAS, KPNA3, KIF17, DNAH10, PRDM4, CELSR3, PRKACG, AATF, TYRP1, OS9, QRFP, LPAR2, MYH10, UCHL5, GJC1, KISS1, EPPIN, EZR, TLR4, AURKB, H2AC8, CD9, ABCD1, BMPR2, VAMP3, TNFRSF11B, IFNA10, JAG2, SYNJ1, UGT1A9, TSSK6, DNAH7, CAV1, DPYSL3, CDKN2D, PRPF19, OCSTAMP, CDON
Column: pone.0200003.s006.txt--Unnamed_400

Paper: PMC6049916 (part 95 of 145)
